Gene lists read by software from the paper's tables and supplementary files (Rummagene). Names were converted to human gene symbols, whatever the organism studied; row order is not kept.

Genes (7): F7 F5 F9 F2 F3 ATP5PF F8
Column: foods-11-03093.nxml--Flour_Sample
Caption: quality [27]. The physicochemical properties and microbial concentration of selected flour were shown in **Table 1**  Physiochemical parameters and microbial concentration of nine kinds of wheat flourF1F2F3F4F5F6F7F8F9

Paper: PMC9563474
